Source: Rummagene, which extracts columns of genes from supplementary tables. Genes are given as human symbols even where the study used another organism, and not in the table's order.

Genes (31): AR, BACH2, CDX2, CEBPA, DBP, DLX2, ELF1, ELF2, ETS1, ETV4, GTF3A, HNF1A, HNF4A, JUN, LEF1, MECOM, MEF2A, MZF1, PAX4, RELA, REST, RUNX1, SP1, SRF, STAT1, TCF4, TFAM, VDR, YY1, ZEB1, ZNF436
Column: 42003_2026_10154_MOESM3_ESM.xlsx-Supplentary_data_4-Unnamed_1

Paper: PMC13478591
